Paper: PMC9204376
Source: Rummagene, which extracts columns of genes from supplementary tables. Genes are given as human symbols even where the study used another organism, and not in the table's order.

Column: 10689_2022_300_MOESM1_ESM.docx-0-AIP
Caption: Supplementary material 1 (DOCX 12.1 kb)
Genes (19): AXIN2, BMPR1A, CASR, CDKN1B, CHEK2, EGFR, GATA2, HRAS, MET, MSH3, NF1, PDGFRA, POLE, RB1, SDHA, SDHD, SMARCE1, TERT, TSC2

Column: 10689_2022_300_MOESM1_ESM.docx-0-ALK
Caption: Supplementary material 1 (DOCX 12.1 kb)
Genes (20): BAP1, BRCA1, CDC73, CDKN1C, CTNNA1, EPCAM, GPC3, KIT, MITF, MSH6, NF2, PHOX2B, POT1, RAD50, RECQL4, SDHAF2, SMAD4, STK11, TMEM127, VHL

Column: 10689_2022_300_MOESM1_ESM.docx-0-APC
Caption: Supplementary material 1 (DOCX 12.1 kb)
Genes (20): BARD1, BRCA2, CDH1, CDKN2A, DICER1, FH, GREM1, MAX, MLH1, MUTYH, NTHL1, PMS2, PRKAR1A, RAD51C, RET, SDHB, SMARCA4, SUFU, TP53, WRN

Column: 10689_2022_300_MOESM1_ESM.docx-0-ATM
Caption: Supplementary material 1 (DOCX 12.1 kb)
Genes (19): BLM, BRIP1, CDK4, CEBPA, DIS3L2, FLCN, HOXB13, MEN1, MSH2, NBN, PALB2, POLD1, PTCH1, RAD51D, RUNX1, SDHC, SMARCB1, TSC1, WT1
